Paper: PMC8061683
Gene lists read by software from the paper's tables and supplementary files (Rummagene). Names were converted to human gene symbols, whatever the organism studied; row order is not kept.

Column: hs9-5-e558-s001.docx-0-Unnamed_0
Genes (10): ASXL1 DNMT3A FLT3 IDH2 KMT2A NPM1 RUNX1 STAG2 TET2 TP53
